Paper: PMC5042460
Source: Rummagene, which extracts columns of genes from supplementary tables. Genes are given as human symbols even where the study used another organism, and not in the table's order.

Column: pone.0163238.s009.xlsx-Table_S6-Unnamed_6; pone.0163238.s009.xlsx-Table_S6-Unnamed_7
Caption: and CTD-2015G9.2 achieved significant correlation (p<0.0001) with a neighbouring gene (Table 3; Fig 3A–3C; **S6 Table**)  Differential expression and correlation analyses across nearest neighbours of consensus lncRNA basal-like markers.(XLSX)  Click here for additional data file
Genes (12): EN1, ESD, FBXO31, FOXL1, FXYD3, HPN, INSIG2, KLF12, KLF5, LCP1, PPP1R3B, TNKS

Column: pone.0163238.s015.xlsx-Table_S12-Table_S12_Correlation_between_three_putative_immune_cell-associated_lncRNAs_and_immune-cell_type_specific_expression_markers
Caption: response” or “extracellular matrix” respectively, and low/undetectable expression in cell lines/PDX tumour (Table 4; **S12 Table**)  Correlation between three putative immune cell-associated lncRNAs and immune-cell type specific expression markers.(XLSX)  Click here for additional data file
Genes (81): AKT3, APOE, ATM, BATF, BCL2, BCL6, BLK, CCL13, CCL17, CCL22, CCL7, CCR2, CCR3, CD160, CD19, CD1A, CD1B, CD1E, CD2, CD209, CD28, CD38, CD3E, CD3G, CD6, CD68, CD8A, CD8B, CHIT1, CMA1, CR2, CSF3R, CTLA4, CTSG, CXCL13, CXCL5, CXCR6, EBI3, F13A1, FEZ1, FLT3LG, FOXJ1, FOXP3, FPR2, GATA3, GNLY, GZMA, GZMB, GZMH, GZMM, HSD11B1, ICOS, IDO1, IL12RB2, IL17RA, IL21R, KIT, KLRD1, KLRF1, LAMP3, LTK, MAF, MARCO, MME, MS4A1, MS4A2, MSR1, NFATC4, OAS3, PLA2G6, PRF1, RORC, RRAD, SMPD3, STAT4, SYT17, TBX21, THBS1, TNFRSF17, TPSAB1, ZNF205
